Paper: PMC7353125
Source: Rummagene, which extracts columns of genes from supplementary tables. Genes are given as human symbols even where the study used another organism, and not in the table's order.

Column: nanomaterials-10-01223.nxml--LA_n_29
Caption: unique proteins of the BC subtypes LA, LB−, LB+, HER2+, and TNBC, respectively (see **Table 2**)  Specific proteins for each different breast cancer subtypes (luminal A (n = 11), luminal B HER2 negative (n = 10), luminal B HER2 positive (n = 7), HER2 positive (n = 6), and triple negative) identified in the AuNPs-protein corona after the interaction of AuNP (10.02 ± 0.91 nm) (30 min, incubation) with serum samples belonging to BC patientsFAM110APLD5COG4PTPRDZNF404SMC6TRIM7IGHV4-39SUPT20HKMT2EPPCSMYO15AGRXCR2SNX25ZNF622ASB7KIF5AIGHV3-21FGBMCF2L2CCDC106NRXN3IRF7
Genes (14): EIF3C, TACC2, ACTBL2, TFAP2E, WEE1, ANXA4, PNMA8C, FILIP1L, TTN, NSUN6, LYZ, CRP, BST1, EXOC7

Column: nanomaterials-10-01223.nxml--LB_n_41
Genes (14): MPO, LDHAL6A, PHLDA1, NEFH, KIF5B, SORBS1, ALCAM, DCD, ADIPOQ, ABCB5, N4BP1, PGLS, CRISP3, KRT15

Column: nanomaterials-10-01223.nxml--LB_n_22
Genes (17): GSTO1, LRP2BP, HBD, MYH15, CTAGE9, SELENBP1, PTPRG, BLVRB, BRPF3, AK1, RPS6KA3, KRT6C, CPNE7, HBG1, PLCH1, KPNB1, AK6

Column: nanomaterials-10-01223.nxml--HER2_n_15
Genes (18): FGD6, FFAR4, PRDX2, MOAP1, ELP3, GAPDH, AKAP9, MLLT1, F7, KDM3B, CPD, KRT31, GDI2, CA3, DES, FSIP2, EPHB3, CCDC28A

Column: nanomaterials-10-01223.nxml--TNBC_n_23
Genes (20): SFTPB, STXBP5L, MMP15, GTPBP8, TNS3, EPAS1, TTC7A, ANPEP, IFT140, SHC3, TBC1D1, DNAH3, PRDM5, HHIPL2, CPEB4, S100A8, TPR, LCP1, LRTM3, S100A9

Column: nanomaterials-10-01223.nxml--Unnamed_5
Genes (14): OTOG, ZGRF1, ADAP2, MARK4, SLC9A1, SPATA9, WFDC3, PNMA6A, SETD1A, CFAP100, ZNF426, TOP1, MMP12, TSBP1

Column: nanomaterials-10-01223.nxml--Unnamed_6
Genes (21): TRIM7, PLD5, FAM110A, KIF5A, SMC6, ASB7, SNX25, CCDC106, MYO15A, KMT2E, GRXCR2, PPCS, COG4, SUPT20H, IRF7, ZNF622, FGB, PTPRD, MCF2L2, ZNF404, NRXN3
